Paper: PMC7368092
Gene lists read by software from the paper's tables and supplementary files (Rummagene). Names were converted to human gene symbols, whatever the organism studied; row order is not kept.

Column: v1.xml-Table_4-Hallmark_Protein_Secretion
Genes (51): VPS45, RAB9A, ARCN1, AP1G1, TOM1L1, AP2B1, AP3S1, KRT18, AP3B1, USO1, COG2, IGF2R, NAPA, TPD52, GOSR2, TMED10, YIPF6, MAPK1, COPE, LAMP2, RAB5A, TMED2, CLCN3, SCAMP1, SEC22B, COPB2, ZW10, PPT1, SEC31A, RAB14, STAM, COPB1, CLTC, OCRL, CLTA, ARFGEF2, SEC24D, STX7, ARFGEF1, ARFIP1, TSG101, VAMP7, LMAN1, BNIP3, GLA, RAB22A, SNAP23, YKT6, ARFGAP3, RAB2A, SOD1

Column: v1.xml-Table_4-Unnamed_4
Genes (132): NDUFS1, SUCLA2, VDAC2, ATP5MF, NDUFA1, SLC25A3, COX7A2, BAX, ACAT1, GRPEL1, HSPA9, MRPL35, SLC25A5, ATP5F1E, NDUFS3, GPX4, NDUFA9, COXFA4, OAT, ATP6V0C, MRPS22, TIMM17A, ATP6V1E1, NDUFB3, CS, PDHX, COX6A1, COX7B, ATP5MC1, DLAT, ATP6V1F, COX7C, MDH1, TIMM10, MRPL34, COX4I1, ATP5PD, GOT2, MRPL15, ECHS1, UQCRB, ALDH6A1, CYB5A, NDUFB5, POLR2F, PDHB, LRPPRC, RHOT1, MTRR, PRDX3, ACADSB, ATP6V1H, PDK4, BCKDHA, PHYH, TOMM70, TIMM9, HADHA, NDUFS2, ISCA1, ATP5ME, ATP5PO, SLC25A11, IMMT, DECR1, MDH2, NDUFB7, UQCR11, NDUFC2, SLC25A12, ETFA, UQCRC2, RETSAT, COX5B, MFN2, MRPS11, POR, ATP1B1, NDUFA6, UQCRH, ATP5PB, ATP5F1B, VDAC3, ECI1, ATP5F1A, SDHB, DLD, RHOT2, IDH3A, GLUD1, PHB2, COX5A, SDHC, NDUFAB1, COX7A2L, COX17, NDUFB8, COX10, NDUFB2, OXA1L, ATP5MG, VDAC1, ISCU, MRPS15, MGST3, ACADM, NDUFV2, IDH3B, HADHB, NDUFV1, OGDH, NDUFA2, NDUFB1, NDUFS6, MRPS12, ATP5F1C, COX15, SLC25A4, GPI, LDHA, ATP5PF, ACO2, ATP6V1C1, COX6C, COX8A, AIFM1, CYCS, NDUFB4, FH, OPA1, ETFDH, ATP5MC3

Column: v1.xml-Table_4-Unnamed_8
Genes (81): COPS5, NUPR1, LDHA, ALDOA, QDPR, EGLN3, HSPD1, ELOVL5, PPA1, PIK3R3, HSPA9, GMPS, GLRX, ENO1, PSMD12, PPIA, CALR, TOMM40, ACTR2, SERP1, ATP2A2, MAP2K3, TM7SF2, NMT1, TUBG1, HSPA4, TPI1, HMGCR, CANX, GSR, ACSL3, WARS1, MLLT11, LTA4H, P4HA1, RPN1, DDX39A, YKT6, SLC1A4, GSK3B, GLA, HPRT1, ADIPOR2, UCHL5, ACACA, HSPA5, DHCR24, GBE1, TCEA1, ACLY, PSMC6, CCT6A, PSMD13, STIP1, IMMT, PSMG1, IDI1, PSMC2, RIT1, CD9, CCNG1, NUP205, EIF2S2, TMEM97, SDF2L1, BTG2, NAMPT, PRDX1, SLC1A5, SEC11A, TXNRD1, EPRS1, RAB1A, STC1, ETF1, PSMA4, PSME3, USO1, GPI, IFRD1, SSR1
